Source: Rummagene, which extracts columns of genes from supplementary tables. Genes are given as human symbols even where the study used another organism, and not in the table's order.

Genes (6): DHFR, UPP1, UMPS, TYMS, DPYD, TYMP
Column: v1.xml-Table_1-Gene

Genes (6): MSH6, MSH3, PMS2, MSH2, MLH3, MLH1
Column: v1.xml-Table_2-Genes

Genes (15): XPA, NR1H2, ATM, XRCC4, LIG3, ERCC6, ERCC2, XRCC3, XRCC6, ERCC3, RAD51, ERCC5, ERCC4, BRCA1, XPC
Column: v1.xml-Table_3-Repair_Pathway

Genes (7): RBBP8, RIF1, CDC25C, SMC1A, TOPORS, CHEK1, ATR
Column: v1.xml-Table_4-Gene

Paper: PMC3210903
